Paper: PMC3562678
Source: Rummagene, which extracts columns of genes from supplementary tables. Genes are given as human symbols even where the study used another organism, and not in the table's order.

Column: IJPED2013-136524.nxml--Unnamed_0
Caption: Several polymorphisms in enzymes which metabolize chemotherapeutics have been shown to alter treatment response (**Table 3**)  Identified pharmacogenes in childhood ALL. All are affecting the coding regions of the respective genesTPMTGSTT1GSTM1GSTP1MTHFRGGH
Genes (11): ADCY9, ADRA2A, CYSLTR1, ALOX5, CRHR1, TBX21, SNAP25, SLC6A3, GSDMB, LTC4S, COMT

Column: IJPED2013-136524.nxml--Gene
Genes (6): GSTM1, TPMT, MTHFR, GSTT1, GSTP1, GGH
